Gene lists read by software from the paper's tables and supplementary files (Rummagene). Names were converted to human gene symbols, whatever the organism studied; row order is not kept.

Genes (855): AAK1, ABCA9, ABCB5, ABCD3, ABI1, ABLIM1, ABLIM2, ABR, ACAN, ACOT7, ACSL5, ACSL6, ACSS2, ACTG2, ACTN1, ADAM15, ADAMTS12, ADAMTS2, ADAMTS4, ADAMTSL2, ADD1, ADGRG1, ADRA1A, AFAP1, AFDN, AFMID, AGO1, AGR2, AHCYL1, AHRR, AJUBA, AK2, AK5, AKAP17A, ANK2, ANK3, ANKRD11, ANO6, AOPEP, AP1S2, AP3B1, APOD, APPBP2, AQP1, AR, ARAP1, ARHGAP19, ARHGAP21, ARHGAP22, ARHGEF25, ARHGEF39, ARHGEF7, ARID5B, ARK2C, ARL4A, ARSG, ARVCF, ASXL1, ATAD2, ATF3, ATG16L1, ATL2, ATP1B1, ATP5F1A, ATP5MC1, ATXN2L, ATXN3, BCAM, BCAR1, BCAR3, BCAS3, BCL2, BCS1L, BICDL1, BID, BIN1, BMERB1, BOC, BRD9, BRF1, BSCL2, BTNL9, C12orf76, C16orf89, C19orf53, C1QTNF6, C1S, C2CD5, C5orf58, C9orf85, CA6, CAB39L, CACNB3, CACUL1, CADM1, CADPS, CALD1, CAMK2D, CAMK2G, CAMKK2, CAMSAP1, CAP2, CAPG, CASK, CASKIN2, CASP9, CAST, CAV1, CCDC107, CCDC158, CCL14, CCL28, CCL4L1, CCND3, CCNE2, CCNT2, CCSER1, CCSER2, CCT3, CD300A, CD44, CD46, CD47, CDC42BPA, CDCA3, CDCA5, CDCP1, CDH23, CDH5, CDH7, CDHR3, CDHR4, CDIP1, CDK19, CDK5RAP2, CDKN2C, CEMIP2, CENPI, CENPK, CEP44, CEP57L1, CFAP58, CFLAR, CHEK1, CHORDC1, CIAO3, CKAP2, CLASP1, CLASP2, CLDN11, CLDND1, CLEC7A, CLIP1, CLIP3, CLSPN, CLSTN1, CNN1, COASY, COBLL1, COG6, COL16A1, COL18A1, COL4A6, COL6A3, COPS4, CORO7, COX14, COX4I1, CPAMD8, CRACR2A, CROT, CRTC1, CSDE1, CSMD2, CSRNP1, CTCFL, CTNND1, CX3CL1, CXCL12, CYB561A3, CYB5R5, CYP4A22, CYREN, CYTH1, DAG1, DAPK2, DBNDD1, DBNDD2, DCAF6, DCAF8, DCTN2, DDX41, DENND2B, DEPDC5, DIP2C, DIXDC1, DLG1, DMKN, DNAAF5, DNAH7, DNAJC12, DNAJC7, DNASE1L3, DNM1L, DNMT3A, DOK7, DONSON, DPF3, DPYSL2, DST, DTNA, DTX3, DUSP14, DUSP15, DUSP6, DUT, DYNC1I2, DYNLRB2, DYRK1B, DZIP3, ECM2, EDEM3, EEF1A1, EEF1D, EGFL7, EGFLAM, EHBP1, EIF3H, EIF5A, ELMO2, ELMOD3, ENPP2, ENSA, ENTPD1, EPB41, EPB41L1, EPB41L3, EPB41L5, EPDR1, EPHA7, EPN2, EPPIN, EPS15L1, EPS8, ERBIN, ERC1, ERG, ESR1, EVA1A, EVI5L, EXOC6, EXOC7, EZH2, F8, FAM107B, FAM117A, FAM174B, FAM221A, FAP, FAR2, FAXDC2, FBLN2, FBLN5, FBXO5, FCHSD2, FGD3, FGF1, FGF13, FGGY, FKBP8, FLVCR2, FNDC3B, FOCAD, FOXM1, FOXP2, FPGT-TNNI3K, FPR3, FRMD4B, FRMD6, FTO, FUT8, FYN, GABARAP, GANC, GARIN2, GAS7, GCDH, GCNT1, GCNT2, GFOD1, GGT1, GINS4, GK, GLB1L2, GLG1, GLIPR1L2, GLUL, GNAI1, GNAQ, GNAS, GNE, GNG7, GPT, GRAMD2B, GREB1, GSDMD, GSN, GSTM2, HAGHL, HAPLN3, HBP1, HCAR1, HDAC7, HEPH, HEY2, HHAT, HIPK1, HMGB1, HMOX2, HNRNPA2B1, HNRNPF, HOOK2, HOXB3, HPS4, HRAS, HSD17B7, HSPB7, HTRA3, HYAL1, IAH1, ICA1, IFNLR1, IFRD1, IKBKB, IL1RN, INHBA, INPP5B, INPP5K, IP6K2, IPO11, IPO4, IQCH, IQGAP2, ISLR, ITGA7, ITGB4, ITIH5, ITSN1, IZUMO4, JAM2, JARID2, JCHAIN, JUP, KANK1, KATNAL2, KCNAB2, KCNK1, KDM3A, KIAA1217, KIDINS220, KIF16B, KIF21A, KIF27, KIF4A, KLC1, KLC2, KLF13, KLHL5, KRT8, KSR1, L3MBTL4, LAS1L, LATS1, LBR, LCN2, LEPR, LETM2, LETMD1, LHFPL2, LIG4, LIMA1, LIMCH1, LIMS1, LIPG, LMF1, LONRF1, LRP2, LRRC23, LRRC32, LRRC46, LRRC49, LRRFIP1, LRRIQ3, LSP1, LUC7L, LY6K, LYNX1, LYRM9, MAB21L4, MACF1, MACROH2A1, MADD, MAF1, MAGED2, MAGI3, MAP1LC3A, MAP2K6, MAP3K20, MAP4K3, MAP4K4, MAPKAP1, MAPT, MARK3, MAST1, MAST4, MBNL2, MCF2L, MCM7, MCU, MEAF6, MELK, MEST, MGLL, MIB2, MID1, MINK1, MITF, MKNK1, MMP19, MOK, MON1B, MORF4L2, MORN1, MOXD1, MPPED2, MROH1, MRPL23, MRPL32, MRPL55, MRPS27, MRTFB, MSR1, MT1G, MTA1, MTA3, MTCP1, MTFR1, MTMR1, MTMR3, MTSS1, MTUS1, MXI1, MYB, MYL6, MYO18A, MYO19, MYO1C, MYO5B, MYO5C, MYO6, NAT1, NAV1, NAV2, NCALD, NCS1, NDRG2, NDUFA3, NEBL, NECAB3, NEDD4, NEDD4L, NEDD9, NEIL3, NEK2, NEK6, NFASC, NFATC4, NFIB, NFYA, NINJ2, NME6, NMT2, NPAS3, NPEPPS, NPIPA8, NPLOC4, NPNT, NR1H3, NRDC, NSF, NSFL1C, NTF4, NTM, NTPCR, NTRK3, NUDCD1, NUMB, NUSAP1, NVL, ODF2, OGA, OLFM2, OSBPL9, OTUD7A, OXCT1, P2RY6, P4HA3, PAAF1, PAIP1, PAK6, PALLD, PANK4, PAPPA2, PARPBP, PBX3, PC, PCDH11X, PCDHA1, PCDHA2, PCDHA3, PCDHA5, PCDHA7, PCDHAC1, PCGF5, PCK2, PCLO, PCMTD1, PCNX2, PCSK5, PCYT2, PDCD5, PDE1A, PDE4D, PDE4DIP, PDGFA, PDLIM5, PDP1, PFKFB2, PFKFB3, PFKM, PFKP, PHACTR2, PHF19, PHF3, PHKA1, PHLDB1, PI4K2A, PIAS1, PIK3R1, PINLYP, PITPNB, PITX2, PKD1L2, PKM, PKP4, PLAC9, PLAGL1, PLEKHA1, PLEKHA5, PLEKHB1, PLEKHG5, PLEKHM1, PLK1, PLPP4, PNKD, PODXL, POLM, POLR2B, POLRMT, POMGNT1, PPFIBP1, PPIH, PPM1D, PPM1N, PPP1R1A, PPP3CA, PPP3CB, PPP6R2, PPWD1, PRKACA, PRKAG2, PRKAR1A, PRKAR1B, PRKCE, PRMT2, PRMT2IP, PRMT3, PRRG1, PSMB3, PSMD3, PSPH, PTK2, PTPN12, PTPRE, PTPRK, PTPRM, PTPRS, PXN, RAB30, RAB7A, RABGAP1, RAD51, RAD51B, RAD51D, RALGAPA1, RAMP1, RANBP3L, RAPGEF3, RAPGEF4, RARB, RASA1, RASA4, RBBP8, RBL2, RBM14-RBM4, RBM26, RBM33, RBM4B, RBP7, RCAN1, RCAN2, RDM1, REPS1, RETREG3, RGL3, RGS3, RHOT1, RIC8B, RMND1, RNF220, RNF8, RNMT, ROCK2, RPL13, RPL18A, RPL32, RPL6, RPP38, RPS15A, RPS21, RPS27A, RPS3A, RPS6, RRM1, RRN3, RTKN, RTN4, RUFY3, RUMY1, RUNX2, RXRA, S100A1, SAA2, SACK1F, SALL2, SAMHD1, SAP30BP, SATB1, SCARA5, SCGB3A2, SCHIP1, SCRN1, SCRN2, SDHC, SEC16A, SEC24D, SEMA3C, SEMA4B, SEMA6A, SERPINA1, SETBP1, SF3B1, SGCD, SGCE, SGO1, SH2D3C, SH3BP2, SH3KBP1, SH3PXD2A, SH3YL1, SIPA1L1, SIRAL2, SKAP2, SLC12A8, SLC13A3, SLC16A3, SLC19A1, SLC1A2, SLC25A16, SLC25A25, SLC2A11, SLC2A13, SLC35A2, SLC35A3, SLC37A4, SLC38A6, SLC39A13, SLC3A2, SLC41A3, SLC49A3, SLC50A1, SLC66A2, SLC67A1, SLC7A10, SLC7A8, SLC9B2, SLMAP, SMAD3, SMAD6, SMARCAD1, SMARCC2, SMIM8, SMYD3, SNRNP70, SNX10, SOHLH2, SORBS1, SORBS2, SOX15, SPART, SPATA13, SPATA7, SPATC1L, SPECC1, SPEF2, SPEG, SPHK1, SPON2, SPTBN1, SRBD1, SRP19, SRSF11, SRSF7, SS18, SSBP3, SSUH2, ST3GAL3, STK26, STK32C, STRAP, STRBP, STXBP1, SULF1, SULT1A4, SVEP1, SVIL, SYBU, SYNE2, SYNE3, TACC1, TANK, TAOK3, TBC1D1, TBC1D14, TBC1D16, TBC1D24, TCF12, TCF7L2, TFAP2C, TFEB, TFIP11, TGFBR3, THOC5, TM2D3, TMC6, TMEM145, TMEM182, TMEM184A, TMEM200A, TMEM237, TMEM242, TMEM245, TMEM39A, TMEM45A, TMEM64, TMEM87A, TMPRSS13, TMTC3, TNC, TNFRSF10C, TNFRSF12A, TNFRSF19, TNRC6B, TNS1, TOM1L1, TOM1L2, TPM1, TPM2, TPST2, TPX2, TRAK1, TREM1, TRIB1, TRIM14, TRIM36, TRIO, TROAP, TSC22D1, TSGA10, TSHZ2, TSSC4, TTC39A, TTC7B, TUBB3, TULP3, TWF1, TXNRD1, TYW3, UBE2C, UBE2J2, UBR4, UBR5, UGP2, UNC79, UNG, UNKL, UPRT, UQCC6, USP6, USP6NL, VAV2, VIM, VPS29, VTCN1, VWCE, WDSUB1, WNK1, WWP2, XAF1, XXYLT1, YAF2, ZDHHC18, ZFAT, ZFYVE21, ZKSCAN5, ZMYM2, ZMYM3, ZMYND8, ZNF106, ZNF197, ZNF263, ZNF267, ZNF331, ZNF385A, ZNF395, ZNF468, ZNF527, ZNF574, ZNF587B, ZNF664, ZNF670, ZNF695, ZNF765, ZNF783, ZNF791
Column: mmc3.xlsx-Sheet1-Table_S2_The_detailed_information_of_the_detected_differentially_expressed_AS_events

Genes (855): AAK1, ABCA9, ABCB5, ABCD3, ABI1, ABLIM1, ABLIM2, ABR, ACAN, ACOT7, ACSL5, ACSL6, ACSS2, ACTG2, ACTN1, ADAM15, ADAMTS12, ADAMTS2, ADAMTS4, ADAMTSL2, ADD1, ADGRG1, ADRA1A, AFAP1, AFDN, AFMID, AGO1, AGR2, AHCYL1, AHRR, AJUBA, AK2, AK5, AKAP17A, ANK2, ANK3, ANKRD11, ANO6, AOPEP, AP1S2, AP3B1, APOD, APPBP2, AQP1, AR, ARAP1, ARHGAP19, ARHGAP21, ARHGAP22, ARHGEF25, ARHGEF39, ARHGEF7, ARID5B, ARK2C, ARL4A, ARSG, ARVCF, ASXL1, ATAD2, ATF3, ATG16L1, ATL2, ATP1B1, ATP5F1A, ATP5MC1, ATXN2L, ATXN3, BCAM, BCAR1, BCAR3, BCAS3, BCL2, BCS1L, BICDL1, BID, BIN1, BMERB1, BOC, BRD9, BRF1, BSCL2, BTNL9, C12orf76, C16orf89, C19orf53, C1QTNF6, C1S, C2CD5, C5orf58, C9orf85, CA6, CAB39L, CACNB3, CACUL1, CADM1, CADPS, CALD1, CAMK2D, CAMK2G, CAMKK2, CAMSAP1, CAP2, CAPG, CASK, CASKIN2, CASP9, CAST, CAV1, CCDC107, CCDC158, CCL14, CCL28, CCL4L1, CCND3, CCNE2, CCNT2, CCSER1, CCSER2, CCT3, CD300A, CD44, CD46, CD47, CDC42BPA, CDCA3, CDCA5, CDCP1, CDH23, CDH5, CDH7, CDHR3, CDHR4, CDIP1, CDK19, CDK5RAP2, CDKN2C, CEMIP2, CENPI, CENPK, CEP44, CEP57L1, CFAP58, CFLAR, CHEK1, CHORDC1, CIAO3, CKAP2, CLASP1, CLASP2, CLDN11, CLDND1, CLEC7A, CLIP1, CLIP3, CLSPN, CLSTN1, CNN1, COASY, COBLL1, COG6, COL16A1, COL18A1, COL4A6, COL6A3, COPS4, CORO7, COX14, COX4I1, CPAMD8, CRACR2A, CROT, CRTC1, CSDE1, CSMD2, CSRNP1, CTCFL, CTNND1, CX3CL1, CXCL12, CYB561A3, CYB5R5, CYP4A22, CYREN, CYTH1, DAG1, DAPK2, DBNDD1, DBNDD2, DCAF6, DCAF8, DCTN2, DDX41, DENND2B, DEPDC5, DIP2C, DIXDC1, DLG1, DMKN, DNAAF5, DNAH7, DNAJC12, DNAJC7, DNASE1L3, DNM1L, DNMT3A, DOK7, DONSON, DPF3, DPYSL2, DST, DTNA, DTX3, DUSP14, DUSP15, DUSP6, DUT, DYNC1I2, DYNLRB2, DYRK1B, DZIP3, ECM2, EDEM3, EEF1A1, EEF1D, EGFL7, EGFLAM, EHBP1, EIF3H, EIF5A, ELMO2, ELMOD3, ENPP2, ENSA, ENTPD1, EPB41, EPB41L1, EPB41L3, EPB41L5, EPDR1, EPHA7, EPN2, EPPIN, EPS15L1, EPS8, ERBIN, ERC1, ERG, ESR1, EVA1A, EVI5L, EXOC6, EXOC7, EZH2, F8, FAM107B, FAM117A, FAM174B, FAM221A, FAP, FAR2, FAXDC2, FBLN2, FBLN5, FBXO5, FCHSD2, FGD3, FGF1, FGF13, FGGY, FKBP8, FLVCR2, FNDC3B, FOCAD, FOXM1, FOXP2, FPGT-TNNI3K, FPR3, FRMD4B, FRMD6, FTO, FUT8, FYN, GABARAP, GANC, GARIN2, GAS7, GCDH, GCNT1, GCNT2, GFOD1, GGT1, GINS4, GK, GLB1L2, GLG1, GLIPR1L2, GLUL, GNAI1, GNAQ, GNAS, GNE, GNG7, GPT, GRAMD2B, GREB1, GSDMD, GSN, GSTM2, HAGHL, HAPLN3, HBP1, HCAR1, HDAC7, HEPH, HEY2, HHAT, HIPK1, HMGB1, HMOX2, HNRNPA2B1, HNRNPF, HOOK2, HOXB3, HPS4, HRAS, HSD17B7, HSPB7, HTRA3, HYAL1, IAH1, ICA1, IFNLR1, IFRD1, IKBKB, IL1RN, INHBA, INPP5B, INPP5K, IP6K2, IPO11, IPO4, IQCH, IQGAP2, ISLR, ITGA7, ITGB4, ITIH5, ITSN1, IZUMO4, JAM2, JARID2, JCHAIN, JUP, KANK1, KATNAL2, KCNAB2, KCNK1, KDM3A, KIAA1217, KIDINS220, KIF16B, KIF21A, KIF4A, KLC1, KLC2, KLF13, KLHL5, KRT8, KSR1, L3MBTL4, LAS1L, LATS1, LBR, LCN2, LEPR, LETM2, LETMD1, LHFPL2, LIG4, LIMA1, LIMCH1, LIMS1, LIPG, LMF1, LONRF1, LRP2, LRRC23, LRRC32, LRRC46, LRRC49, LRRFIP1, LRRIQ3, LSP1, LUC7L, LY6K, LYNX1, LYRM9, MAB21L4, MACF1, MACROH2A1, MADD, MAF1, MAGED2, MAGI3, MAP1LC3A, MAP2K6, MAP3K20, MAP4K3, MAP4K4, MAPKAP1, MAPT, MARK3, MAST1, MAST4, MBNL2, MCF2L, MCM7, MCU, MEAF6, MELK, MEST, MGLL, MIB2, MID1, MINK1, MITF, MKNK1, MMP19, MOK, MON1B, MORF4L2, MORN1, MOXD1, MPPED2, MROH1, MRPL23, MRPL32, MRPL55, MRPS27, MRTFB, MSR1, MT1G, MTA1, MTA3, MTCP1, MTFR1, MTMR1, MTMR3, MTSS1, MTUS1, MXI1, MYB, MYL6, MYO18A, MYO19, MYO1C, MYO5B, MYO5C, MYO6, NAT1, NAV1, NAV2, NCALD, NCS1, NDRG2, NDUFA3, NEBL, NECAB3, NEDD4, NEDD4L, NEDD9, NEIL3, NEK2, NEK6, NFASC, NFATC4, NFIB, NFYA, NINJ2, NME6, NMT2, NPAS3, NPEPPS, NPIPA8, NPLOC4, NPNT, NR1H3, NRDC, NSF, NSFL1C, NTF4, NTM, NTPCR, NTRK3, NUDCD1, NUMB, NUSAP1, NVL, ODF2, OGA, OLFM2, OSBPL9, OTUD7A, OXCT1, P2RY6, P4HA3, PAAF1, PAIP1, PAK6, PALLD, PANK4, PAPPA2, PARPBP, PBX3, PC, PCDH11X, PCDHA1, PCDHA2, PCDHA3, PCDHA5, PCDHA7, PCDHAC1, PCGF5, PCK2, PCLO, PCMTD1, PCNX2, PCSK5, PCYT2, PDCD5, PDE1A, PDE4D, PDE4DIP, PDGFA, PDLIM5, PDP1, PFKFB2, PFKFB3, PFKM, PFKP, PHACTR2, PHF19, PHF3, PHKA1, PHLDB1, PI4K2A, PIAS1, PIK3R1, PINLYP, PITPNB, PITX2, PKD1L2, PKM, PKP4, PLAC9, PLAGL1, PLEKHA1, PLEKHA5, PLEKHB1, PLEKHG5, PLEKHM1, PLK1, PLPP4, PNKD, PODXL, POLM, POLR2B, POLRMT, POMGNT1, PPFIBP1, PPIH, PPM1D, PPM1N, PPP1R1A, PPP3CA, PPP3CB, PPP6R2, PPWD1, PRKACA, PRKAG2, PRKAR1A, PRKAR1B, PRKCE, PRMT2, PRMT2IP, PRMT3, PRRG1, PSMB3, PSMD3, PSPH, PTK2, PTPN12, PTPRE, PTPRK, PTPRM, PTPRS, PXN, RAB30, RAB7A, RABGAP1, RAD51, RAD51B, RAD51D, RALGAPA1, RAMP1, RANBP3L, RAPGEF3, RAPGEF4, RARB, RASA1, RASA4, RBBP8, RBL2, RBM14-RBM4, RBM26, RBM33, RBM4B, RBP7, RCAN1, RCAN2, RDM1, REPS1, RETREG3, RGL3, RGS3, RHOT1, RIC8B, RMND1, RNF220, RNF8, RNMT, ROCK2, RPL13, RPL18A, RPL32, RPL6, RPP38, RPS15A, RPS21, RPS27A, RPS3A, RPS6, RRM1, RRN3, RTKN, RTN4, RUFY3, RUMY1, RUNX2, RXRA, S100A1, SAA2, SACK1F, SALL2, SAMHD1, SAP30BP, SATB1, SCARA5, SCGB3A2, SCHIP1, SCRN1, SCRN2, SDHC, SEC16A, SEC24D, SEMA3C, SEMA4B, SEMA6A, SERPINA1, SETBP1, SF3B1, SGCD, SGCE, SGO1, SH2D3C, SH3BP2, SH3KBP1, SH3PXD2A, SH3YL1, SIPA1L1, SIRAL2, SKAP2, SLC12A8, SLC13A3, SLC16A3, SLC19A1, SLC1A2, SLC25A16, SLC25A25, SLC2A11, SLC2A13, SLC35A2, SLC35A3, SLC37A4, SLC38A6, SLC39A13, SLC3A2, SLC41A3, SLC49A3, SLC50A1, SLC66A2, SLC67A1, SLC7A10, SLC7A8, SLC9B2, SLMAP, SMAD3, SMAD6, SMARCAD1, SMARCC2, SMIM8, SMYD3, SNRNP70, SNX10, SOHLH2, SORBS1, SORBS2, SOX15, SPART, SPATA13, SPATA7, SPATC1L, SPECC1, SPEF2, SPEG, SPHK1, SPON2, SPTBN1, SRBD1, SRP19, SRSF11, SRSF7, SS18, SSBP3, SSUH2, ST3GAL3, STK26, STK32C, STRAP, STRBP, STXBP1, SULF1, SULT1A4, SVEP1, SVIL, SYBU, SYNE2, SYNE3, TACC1, TANK, TAOK3, TBC1D1, TBC1D14, TBC1D16, TBC1D24, TCF12, TCF7L2, TDRKH, TFAP2C, TFEB, TFIP11, TGFBR3, THOC5, TM2D3, TMC6, TMEM145, TMEM182, TMEM184A, TMEM200A, TMEM237, TMEM242, TMEM245, TMEM39A, TMEM45A, TMEM64, TMEM87A, TMPRSS13, TMTC3, TNC, TNFRSF10C, TNFRSF12A, TNFRSF19, TNRC6B, TNS1, TOM1L1, TOM1L2, TPM1, TPM2, TPST2, TPX2, TRAK1, TREM1, TRIB1, TRIM14, TRIM36, TRIO, TROAP, TSC22D1, TSGA10, TSHZ2, TSSC4, TTC39A, TTC7B, TUBB3, TULP3, TWF1, TXNRD1, TYW3, UBE2C, UBE2J2, UBR4, UBR5, UGP2, UNC79, UNG, UNKL, UPRT, UQCC6, USP6, USP6NL, VAV2, VIM, VPS29, VTCN1, VWCE, WDSUB1, WNK1, WWP2, XAF1, XXYLT1, YAF2, ZDHHC18, ZFAT, ZFYVE21, ZKSCAN5, ZMYM2, ZMYM3, ZMYND8, ZNF106, ZNF197, ZNF263, ZNF267, ZNF331, ZNF385A, ZNF395, ZNF468, ZNF527, ZNF574, ZNF587B, ZNF664, ZNF670, ZNF695, ZNF765, ZNF783, ZNF791
Column: mmc6.xlsx-Sheet1-Table_S5_Univariate_survival_analyses_of_DEAS_for_OS_and_PFI

Paper: PMC13380440
